Paper: PMC5006368
Source: Rummagene, which extracts columns of genes from supplementary tables. Genes are given as human symbols even where the study used another organism, and not in the table's order.

Column: 13059_2016_1043_MOESM1_ESM.xlsx-TOP2B_BioID_proteome-PreyGene
Genes (733): AATF, ABCF1, ACACA, ACACB, ACAT1, ACIN1, ACTG1, ADAR, ADNP, AFF4, AHCTF1, AHNAK, AHSA1, ALDH18A1, ALYREF, ANKRD11, ANKRD17, ANLN, ANP32E, ANXA1, ANXA2, AP3D1, ARCN1, ARF4, ARHGAP11A, ARID3B, ARID4B, ARL2, ASB3, ASS1, ATAD2, ATAD5, ATP1A1, ATP2A2, ATP5F1A, ATP5F1C, ATRX, AURKB, BAZ1A, BAZ1B, BAZ2A, BAZ2B, BBX, BCLAF1, BCOR, BEND3, BIVM-ERCC5, BLM, BLVRA, BMS1, BOD1L1, BOP1, BPTF, BRCA1, BRD2, BRD4, BRIP1, BRIX1, BUD13, BUD31, C1orf174, C9orf78, CACTIN, CALD1, CAND1, CANX, CAPZB, CBX3, CBX5, CBX8, CCNT1, CCT4, CCT5, CCT6A, CCT8, CDC5L, CDC73, CDCA2, CDCA5, CDCA8, CDK11A, CDK11B, CDK13, CDK2, CDYL, CEBPZ, CENPC, CENPT, CEPT1, CFL1, CHAF1A, CHAMP1, CHD1, CHD2, CHD3, CHD4, CHD6, CHD7, CHD8, CHD9, CHERP, CHORDC1, CIC, CLTC, CMSS1, CNN2, COPA, COPB1, COPG1, CORO1B, COTL1, COXFA4, CPS1, CPSF6, CREB1, CRK, CRKL, CSE1L, CSRP2, CSTPP1, CTCF, CTPS1, CTR9, CTTN, CUL4A, CUL4B, CUX1, CWC15, CWF19L2, DDX10, DDX17, DDX18, DDX21, DDX23, DDX24, DDX27, DDX31, DDX39A, DDX39B, DDX3X, DDX42, DDX46, DDX47, DDX49, DDX5, DDX50, DDX52, DDX54, DDX55, DDX56, DEK, DHCR7, DHX15, DHX16, DHX30, DHX33, DHX37, DHX38, DHX9, DIDO1, DIMT1, DKC1, DNAJB1, DNAJC10, DNAJC9, DNMT1, DNMT3A, DNTTIP2, DUT, DYNC1H1, EBNA1BP2, EEF1A1, EEF2, EFHD2, EHMT1, EHMT2, EIF2S3, EIF3F, EIF4A1, EIF4A3, EIF4B, EIF4G1, EIF5, EIF5B, ELAVL1, ELOA, EME1, EMSY, EP400, EPPK1, EPRS1, ESF1, ESRRA, ETF1, EXOSC10, EXOSC9, FANCI, FASN, FBL, FEN1, FGB, FHDC1, FLNA, FN1, FOXF1, FOXK2, FRG1, FTSJ3, G6PD, GABPA, GART, GATAD2A, GATAD2B, GCN1, GLYR1, GNL1, GNL2, GNL3, GPATCH1, GPATCH4, GPKOW, GPR75-ASB3, GPX4, GRWD1, GTF2E2, GTF2F1, GTF2F2, GTF2I, GTF3C1, GTF3C3, GTF3C4, GTF3C5, GTPBP4, H1-2, H1-5, H2AC1, H2AC19, H2BC5, H3-3A, H3C13, H3C7, H4C11, HAT1, HCFC1, HDGF, HDGFL2, HEATR1, HELLS, HIVEP1, HLTF, HMGA1, HMGB1, HMGXB4, HNRNPA0, HNRNPA1, HNRNPC, HNRNPD, HNRNPF, HNRNPH1, HNRNPK, HNRNPL, HNRNPM, HNRNPR, HNRNPU, HP1BP3, HSP90AA1, HSP90AB1, HSP90B1, HSPA1B, HSPA5, HSPA8, HSPA9, HSPD1, HTATSF1, HUWE1, IK, ILF3, IMP3, INCENP, INTS4, IPO4, IPO5, IPO7, JMJD1C, KDM2A, KDM2B, KDM3A, KDM3B, KIAA1143, KIF18A, KIF20A, KIF22, KIF23, KIF4A, KMT2A, KNOP1, KPNA1, KPNA2, KPNB1, KRI1, KRT1, KRT17, KRT19, KRT9, LARP7, LARS1, LAS1L, LBR, LDHA, LENG8, LEO1, LGALS1, LIG3, LIMA1, LMNA, LRIF1, LRWD1, LYAR, LYPLA2, MACROH2A1, MAFK, MAGED2, MAK16, MATR3, MBD4, MCCC1, MCM3, MCM4, MCM5, MCM6, MCM7, MDC1, MECP2, MED1, MEF2D, MFAP1, MIDEAS, MIS18BP1, MKI67, MLH1, MLLT1, MLLT10, MMS19, MORC2, MPG, MPHOSPH10, MRE11, MRTFB, MSH2, MSH3, MSH6, MTA1, MTHFD1, MTHFD1L, MYBBP1A, MYH9, MYSM1, NACC1, NASP, NAT10, NBN, NCAPD2, NCAPD3, NCAPG, NCAPH, NELFCD, NELFE, NF1, NFIA, NFIB, NFIC, NFIX, NIFK, NIPBL, NKRF, NOC2L, NOC3L, NOL10, NOL11, NOL6, NOL8, NOL9, NOLC1, NONO, NOP14, NOP2, NOP53, NOP56, NOP58, NPM1, NR2C1, NR2C2, NSA2, NSD1, NSD2, NSD3, NSUN2, NUCKS1, NUCLEOLIN, NUDT21, NUMA1, NUP160, NUP188, NUP205, NUP93, NVL, OGT, ORC2, ORC3, PAF1, PAPOLA, PARP1, PC, PCBP1, PCBP2, PCCA, PCCB, PCNA, PCNP, PDAP1, PDCD11, PDCD4, PDIA6, PDS5A, PDS5B, PES1, PHAX, PHB1, PHF2, PHF3, PHF8, PHIP, PIAS2, PIAS4, PITX1, PKM, PLK1, PNISR, PNN, POGZ, POLA1, POLD1, POLD3, POLH, POLK, POLR1E, POLRMT, PPAN-P2RY11, PPIA, PPIL4, PPME1, PPP1CC, PPP1R10, PPP2R2A, PPP4R3A, PRDX1, PRDX2, PRDX3, PRDX6, PRIM2, PRKDC, PRPF3, PRPF31, PRPF6, PRPS1L1, PSIP1, PSME3, PTBP1, PUM3, QSER1, RAB8A, RACK1, RAD18, RAD21, RAD50, RAI1, RAN, RANBP2, RANBP3, RANGAP1, RARS1, RBBP7, RBM10, RBM19, RBM26, RBM27, RBM28, RBM34, RBM39, RCC2, REXO4, RFC1, RFC2, RFC4, RFC5, RIF1, RLF, RNF169, RPA1, RPL10, RPL11, RPL13, RPL13A, RPL14, RPL15, RPL17, RPL18, RPL18A, RPL21, RPL22, RPL23, RPL24, RPL27A, RPL28, RPL3, RPL30, RPL34, RPL36A, RPL4, RPL5, RPL6, RPL7A, RPL8, RPL9, RPN1, RPS11, RPS12, RPS14, RPS15A, RPS16, RPS2, RPS20, RPS23, RPS26, RPS27, RPS27A, RPS28, RPS3, RPS3A, RPS4X, RPS6, RPS8, RPS9, RREB1, RRP12, RRP15, RRP1B, RRP8, RRS1, RSBN1L, RSF1, RSL1D1, RTF1, RUVBL1, SAFB, SALL4, SAP18, SAP30BP, SARNP, SART1, SART3, SBNO1, SCAF1, SCAF11, SCML2, SDAD1, SEC61A1, SENP6, SERBP1, SERPINH1, SET, SETX, SF1, SF3B1, SF3B2, SFPQ, SFXN1, SIN3A, SIN3B, SIX4, SLC16A1, SLC1A5, SLC25A10, SLC25A12, SLC25A13, SLC25A3, SLC25A4, SLC25A5, SLC25A6, SLC3A2, SLC7A5, SLU7, SLX9, SMARCA1, SMARCA4, SMARCA5, SMARCAD1, SMC1A, SMC4, SMCHD1, SNRNP200, SNRPA1, SNW1, SRBD1, SRCAP, SRFBP1, SRP14, SRP68, SSR4, SSRP1, STAG1, STAG2, STAT1, STEEP1, STK38, SUB1, SUGP1, SUGP2, SUPT16H, SURF4, SURF6, SUZ12, SYNCRIP, TAF1, TAGLN2, TARDBP, TASOR, TCERG1, TCF20, TCOF1, TCP1, TEAD1, TECR, TEX10, TFAP2A, THOC2, THRAP3, TIMM50, TMEM33, TMPO, TNPO3, TOP1, TOP2A, TOPBP1, TOX4, TPR, TPX2, TRAP1, TRIM24, TRIM28, TRIML2, TRIP12, TRIP13, TRIR, TRMT1L, TSR1, TUBA4A, TUBB, TUBB4B, TUBB6, TUFM, TXN, TXNIP, U2SURP, UBB, UBE2D3, UBE2M, UBR4, UBTF, UBXN1, UHRF1, UIMC1, URB1, URB2, USP15, USP36, USP7, UTP14A, UTP20, UTP3, UVSSA, VDAC2, VDAC3, VIM, WAPL, WARS1, WDR3, WDR36, WDR43, WDR70, WIZ, WRN, WRNIP1, XAB2, XPC, XPO1, XPO5, XPOT, XRCC5, XRCC6, XRN2, YEATS2, YY1, YY2, ZBTB33, ZBTB7A, ZBTB9, ZC3H11A, ZFP91, ZFR, ZKSCAN4, ZMAT2, ZMYM1, ZMYM3, ZMYM4, ZMYND8, ZNF106, ZNF148, ZNF174, ZNF280C, ZNF280D, ZNF281, ZNF362, ZNF384, ZNF451, ZNF462, ZNF512, ZNF512B, ZNF644, ZNF687, ZNF780A, ZNF800, ZRANB2

Column: 13059_2016_1043_MOESM1_ESM.xlsx-stringent_list_annotation-hgnc_symbol; 13059_2016_1043_MOESM1_ESM.xlsx-stringent_list_annotation-ensembl_gene_id
Genes (27): CBX8, CENPC, CTCF, DDX18, DDX31, HDGF, HMGA1, LRIF1, MORC2, NIPBL, PDS5A, PDS5B, PHF2, RAD21, RRP15, SDAD1, SMC1A, SRBD1, STAG1, STAG2, SUPT16H, TOP1, TOP2A, YY1, ZNF362, ZNF451, ZNF512

Column: 13059_2016_1043_MOESM3_ESM.docx-0-Factor
Genes (12): CEBPA, CTCF, FOXA1, GABPA, HNF1A, HNF4A, ONECUT1, RAD21, STAG1, STAG2, TOP2B, YY1

Column: 13059_2016_1043_MOESM3_ESM.docx-1-Factor
Genes (12): CEBPA, CTCF, EP300, FOXA1, GABPA, HNF1A, HNF4A, ONECUT1, RAD21, STAG1, STAG2, TOP2B
